Paper: PMC9146809
Gene lists read by software from the paper's tables and supplementary files (Rummagene). Names were converted to human gene symbols, whatever the organism studied; row order is not kept.

Column: BN2022-5388944.nxml--Biochemical_studies
Caption: with a 5-day swimming exercise produced a score (13) similar to the healthy value (**Table 5**)  Hierarchization score of the protective effect of pharmacological strategies (HSPEPS) in biochemical studiesLPONitritesSODCATnNOSiNOSeNOSCCL2CXCL1CXCL13CX3CL1CCR2CXCR2Total
Genes (11): CAT CCL2 CCR2 CX3CL1 CXCL1 CXCL13 CXCR2 LPO NOS1 NOS3 SOD1
